Source: Rummagene, which extracts columns of genes from supplementary tables. Genes are given as human symbols even where the study used another organism, and not in the table's order.

Genes (5): C5, C6, C7, CD4, SLC25A5
Column: main.nxml--Motor_impairment_level
Caption: cervical SCI were recruited: 18 patients with pain and 12 patients without pain (see **Table 1**)  Clinical and functional characteristics for SCI subjects with and without painC6T1C7C5T4T5T3T2

Paper: PMC4055864
